Gene lists read by software from the paper's tables and supplementary files (Rummagene). Names were converted to human gene symbols, whatever the organism studied; row order is not kept.

Genes (19): FABP3, PRKAG2, SLC27A6, COL1A1, PRKAG1, ACSBG1, MYH6, ACOT8, ACADM, NPPB, ACADVL, PRKAA2, PRKACA, MYH7, HADHA, NPPA, COL4A1, GAPDH, ACOT9
Column: 13287_2025_4484_MOESM2_ESM.docx-1-Gene

Paper: PMC12297802
